Paper: PMC8788290
Source: Rummagene, which extracts columns of genes from supplementary tables. Genes are given as human symbols even where the study used another organism, and not in the table's order.

Column: audiolres-12-00005.nxml--Usher_Type
Caption: of all USH cases [118]. An overview of the epidemiology is also displayed in **Table 2**  Types and subtypes of Usher syndrome and distribution in the general population as estimated * by epidemiological studies. Nine confirmed causative genes are reported in grey. The gene CIB2 has recently been excluded by the extended research of Booth et al. in 2018. There is some evidence that suggest a role of gene HARS in Usher 3B; however, its role must be confirmed in further studiesMYO7AUSH1CCDH23UnknownPCDH15USH1G (SANS)CIB2 (?)USH2AADGRV1 (GPR98)WHRN (DFNB31)CLRN1HARS
Genes (9): ADGRV1 CDH23 CLRN1 MYO7A PCDH15 USH1C USH1G USH2A WHRN
